Gene lists read by software from the paper's tables and supplementary files (Rummagene). Names were converted to human gene symbols, whatever the organism studied; row order is not kept.

Genes (5): ADGRB3, CADM2, FGF12, SLIT2, STON2
Column: 11060_2010_Article_509.nxml--Ensembl
Caption: names was done with the David Gene ID conversion tool (http://david.abcc.ncifcrf.gov/) [33, 34]. Table **6**  Top differentially expressed genes in ependymoma and pilocytic astrocytomaENSG00000175161ENSG00000114279ENSG00000135298ENSG00000145147ENSG00000140022

Paper: PMC3161192
